Source: Rummagene, which extracts columns of genes from supplementary tables. Genes are given as human symbols even where the study used another organism, and not in the table's order.

Genes (5): GAPDH, DLG4, GRIN2B, BDNF, GRIN2A
Column: fnmol-08-00052.nxml--Genes
Caption: Real-time polymerase chain reaction (Real-time PCR) was performed as described previously (Feng et al., 20**1**)  The sequence of primers for real-time PCR analysisiNOSBDNFSynapsin1PSD95NR2ANR2BCaMKIIαCaMKIIβGAPDH

Paper: PMC4585136
